Paper: PMC9686304
Source: Rummagene, which extracts columns of genes from supplementary tables. Genes are given as human symbols even where the study used another organism, and not in the table's order.

Column: Table_3.xlsx-Sheet1-List_of_182_gene_have_high_correlation_with_HB-EGF
Caption: Click here for additional data file
Genes (164): ACE ADAMTS1 ADAMTS8 ADAMTSL4 ADPRH ADRB2 AGBL1 AGER AGRP ALKAL2 ALOX5 ANGPT4 ANGPTL7 ANKRD1 AOC3 ARC ARHGAP31 ARHGAP6 ARHGEF15 ATF3 BCL6B C5AR1 CALCRL CAV1 CAV2 CAVIN1 CAVIN2 CCDC141 CCL23 CCN1 CD300C CD300LG CD36 CD83 CD93 CDH5 CIMAP1C CLEC1A CLIC5 CNTN6 CSRNP1 CXCL2 CXCL3 CYYR1 DLC1 DOK2 DPEP2 DUSP1 ECSCR EDNRB EGR1 EGR2 EGR3 EMCN EMP1 ERG FABP4 FAM107A FGD5 FGR FHL1 FLI1 FOS FOSB FOXF1 FPR2 GADD45B GCOM1 GIMAP8 GNAI2 GPD1 GPM6A GRK5 GYPE HBA2 HEG1 HSPA12B IL33R IL3RA IL6 ITPRIP JAM2 JAML JCAD JPH4 JUNB KANK3 KLF2 KLF4 KLF6 LDB2 LDLR LIMS2 LMO2 LRRC32 LRRC8C LRRN3 LYVE1 MARCO MMP19 MMRN2 MRC1 MS4A7 MSR1 MYADM MYCT1 NECAB1 NLRC4 NPR1 NR4A1 NR4A3 OLR1 OSCAR OTUD1 PALM2AKAP2 PCDH17 PPP1R15A PRAM1 PTCRA PTGER4 PTPN21 PTPRB RAMP2 RASGEF1B RASGRP4 RCAN1 RETN RHOJ ROBO4 RS1 RTKN2 S1PR1 SGCG SH2B3 SH2D3C SH2D4B SH3GL3 SIRPB1 SLC25A25 SLC2A3 SLC6A5 SOCS4 SOX18 SOX8 SPNS1 SPOCK3 STAC2 STARD3 STAT1 STX12 SYNPO2 TAL2 TAMALIN TCF23 TEKT1 TGFBR3 THBS1 TIFA TRPV3 TSPAN19 WNT7B ZER1 ZFP36L1 ZMAT5
